Paper: PMC6515678
Gene lists read by software from the paper's tables and supplementary files (Rummagene). Names were converted to human gene symbols, whatever the organism studied; row order is not kept.

Column: 12967_2019_Article_1899.nxml--Gene_stable_ID; 12967_2019_Article_1899.nxml--Gene_name
Caption: each dataset. Under the cut-off threshold of Cox P < 0.05, 7217 genes in GSE**3**  Overall information of the 6 genes for constructing the prognostic signaturePLEKHH2ISCUCLUL1CHRDL1PAIP2BCDCP1
Genes (6): CDCP1, CHRDL1, CLUL1, ISCU, PAIP2B, PLEKHH2
